Paper: PMC9286793
Source: Rummagene, which extracts columns of genes from supplementary tables. Genes are given as human symbols even where the study used another organism, and not in the table's order.

Column: PRCA-16-0-s001.xlsx-Supplemental_Data_Table_S3-Unnamed_11
Caption: and BM from three true biological replicates (n = 3, donor demographic see Table **S1**)  Supporting information.Table S1. Donor demographic of native tissue samplesTable S2: Total proteome list of identified proteins in BM and VF tissue samples (3094 unique proteins, after removing reverse hits, potential contaminants, and proteins identified only by site, FDR < 1%)Table S3: Total proteome list of identified proteins in BM and VF tissue samples (1575 unique proteins, log2 transformed data)Table S4: Total proteome list of identified proteins in BM tissue samples (84 unique proteins, log2 transformed data)Table S5: Total proteome list of identified proteins in VF tissue samples (58 unique proteins, log2 transformed data)Table S6: Results of gene ontology enrichment analysis in BM tissue samples in the protein repertoire of both tissue typesTable S7: Results of gene ontology enrichment analysis in VF tissue samples in the protein repertoire of both tissue typesTable S8: Results of gene ontology enrichment analysis of identified proteins in BM tissue samples (84 unique proteins)Table S9: Results of gene ontology enrichment analysis of identified proteins in VF tissue samples (58 unique proteins)  Click here for additional data file
Genes (1501): TRIM25, MYOM2, RYR1, SLC25A6, HM13, BROX, SHMT1, FUBP1, KRT18, TNPO1, COPB1, RALY, OAT, TSLIG3B, PECAM1, NDUFS6, CPT1A, DDRGK1, SCAMP3, EXOC2, SF3B1, RPL15, TRA2B, CDC37, LRRFIP1, GLO1, CYFIP1, C6orf132, DNAJC11, MTDH, PFKM, NDUFB8, DIABLO, CDC42, EMILIN2, RPL11, CALD1, ERH, ANXA7, PSMA6, SRSF7, CSRP1, AKR1A1, NDUFB10, COL6A2, ERC1, SNRNP200, UQCRB, ANXA8L1, RHOG, SYNCRIP, TXN, CFL1, TPM4, SLC12A2, PSME1, STOM, RPL19, TPPP3, BAG5, TNNT3, ATP5PB, SNRNP70, RPL13, GDI2, GNAI2, CNN3, NSUN2, LAMB3, AGK, PMVK, LGALS1, MYH11, EIF4G1, NUCB1, SRSF1, GORASP2, ALDH1A1, VDAC2, TAX1BP3, CEACAM5, LAMA5, DSG3, BPIFB1, HGS, ATL3, CAPZA1, CKB, TUBB, JSRP1, CAND1, GSTK1, ITIH1, SERPINA3, PSMB3, SUCLA2, SUPT16H, SERPINB1, RPL7A, TAP2, MACROD1, PRXL2A, CD81, ETFB, PICALM, SSBP1, HNRNPH1, CSDE1, MYO1C, GDI1, MYH9, COPE, H1-5, FKBP2, LASP1, OTUB1, S100A9, LCP1, STEAP4, PURA, GPD1L, HADH, NDUFV1, PRDX6, NACA, HSPH1, CHCHD3, IFIT1, COMP, MYOF, A2ML1, ETFDH, TPM2, FN1, USO1, GBP2, U2AF2, DCTN1, MX1, SERPINF2, GRB2, COL15A1, MYOZ1, EIF3F, AIF1, ZNF185, DBNL, DHX9, LMCD1, HUWE1, PPP1CA, BDH1, NPEPPS, LAMB1, GFUS, PSMD1, PRKDC, PRELP, SACM1L, EPPK1, UGP2, NES, LGMN, AZGP1, SYNPO2, PSMC2, EPRS1, HNRNPU, STT3A, TAF15, PTPRC, STRAP, F2, FBN1, CAPZB, AP2A1, ARFGEF1, AGFG1, ATP2B4, GPX3, CPNE1, ERLIN1, EIF4A1, PDIA4, LAMP1, PSMC3, PDAP1, NIPSNAP3B, IFI16, SNTA1, ACTN1, NPM1, DHRS7, RPL30, KCTD12, MECP2, IQGAP1, FSCN1, GAPDH, CORO1C, ARL8B, FARSA, FLII, CNN2, ADPRHL1, PGD, SMARCA5, RPS7, CAT, ABCF1, NDUFA7, RPL10, VARS1, DSP, MYH1, STIP1, RPS15A, CAP2, SUCLG2, TXNDC17, ITIH4, DPYSL3, G6PD, EEF1G, EIF4A3, IARS1, DHX15, EXOC4, ANGPTL2, CYRIB, PDCD4, CKM, UBE2V1, SFXN3, NFIA, SVIL, SPRR1B, GABPA, ATP1A2, RPL3, KPNB1, MYL3, HNRNPA0, YWHAZ, TTR, OXSR1, ALDH2, CCT8, EPS8L2, BGN, GBP6, MMP9, TOR1AIP1, THRAP3, POLR2E, PSMA2, PHKA1, HSPA4, MYH10, ACADVL, NCEH1, STRN, EXOC1, CAD, TIMMDC1, UTRN, SRP14, TARS1, SPTBN1, CBR3, NAMPT, RPS21, RANBP2, GSN, PFN1, CACNA2D1, SERPINB6, ADH5, GNA13, EEF1D, ECHDC1, CLUH, APCS, LAMA2, ACOT9, HP1BP3, PSMA5, AARS1, HADHB, TNNC2, COXFA4, ERLIN2, PARP1, SUN1, DDX5, MAVS, COX5A, CFL2, PSMB6, CAPRIN1, ALDH18A1, EEF1A2, DARS1, ASAH1, THBS4, ECPAS, COL18A1, ABCE1, HNRNPUL1, ITGB1, RAB7A, DNAJB1, RPLP2, ACLY, RPN1, S100A16, MYBPC2, LPP, XPO1, CAPG, ARPC5, CSE1L, HNRNPR, NAPRT, AKR1B10, SUB1, TMOD3, STK24, SPTB, SF3B4, SCPEP1, SUGT1, HNRNPH3, RBM14, PEBP1, GMDS, GSTM3, TALDO1, TPM3, APEX1, NIBAN1, HMOX2, ACBD3, NUP93, TNNT1, DNM1L, SORBS3, SHMT2, PGM2, PABPC1, C4B, LRBA, ACTR2, ACSS1, PYCARD, SNX2, GBE1, GSTO1, TUFM, CRABP2, FTH1, MYBPC1, SLC25A5, EIF2S1, CRYZ, ALDH16A1, RPS3A, RAP2B, GNG12, UBE2L3, TARDBP, XIRP2, LRRC47, ATP5PO, S100A2, MYOT, AP1B1, YBX1, MYH8, NUCB2, PTPN6, SMTNL1, ADH1B, LAMA4, VCAN, CYB5B, PGM5, FABP3, NDRG1, SRL, PGM1, SGCD, VDAC3, ATP6V0A1, COPZ1, CRAT, CNOT12, MUC5B, STT3B, PSMD12, VASP, OGDH, RTCB, PADI2, CYP2S1, FGG, AHCY, FASN, SERPINB8, ANK3, RAB18, GNAI3, LAP3, PLS3, PRDX4, UPF1, RPS17, VSNL1, CALR, PPIB, CAP1, FERMT3, ESRP2, SH3GL1, SCP2, CTNND1, GSTM2, USP9X, ATP5F1D, TXNDC5, IPO5, ESD, PPA2, EHD1, DCN, COL6A1, TNC, SERPINH1, SFN, SPRR3, SERBP1, RBBP4, SNRPD3, EIF3H, SLC3A2, HNRNPUL2, RDH11, ANPEP, ZC3HAV1, NID2, MYH7, TMPO, PRPH, API5, CPT1B, SSB, ADD3, SPINK5, MCCC1, DYNC1H1, MGST1, LTF, RAB5B, RCN1, PDLIM7, RAP1B, SERPINB5, SNRPA1, MGST3, NIBAN2, TPI1, AP3M1, TMSB4X, RALA, GPI, PSMC6, HSPA4L, NNT, VTN, SACK1H, ITPR3, TOMM70, CORO1A, PDHX, TNNC1, SRP54, LRRC59, SELENBP1, DMD, PSMB10, COX4I1, KGD4, LTA4H, LRG1, MVP, PRX, S100A1, CASQ1, XPO7, PSMB2, PPIA, RPS10, EMC1, PSMA4, PRKAR1A, FKBP5, RPS2, MAPK1, SRPRA, ATP5MF, HSD17B10, ALDOA, RIDA, MYL6B, NAA10, COL6A3, CAPN2, SSR1, COQ9, ACAT1, MSN, MYH2, IDH3A, DSG1, PRPF8, MTA2, PSMD13, SAFB, SPTA1, LMNB2, CNDP2, TYMP, SRP9, SFXN1, EFHD2, ATP2A1, DDX6, EIF3D, ACTN2, SND1, SERPINF1, TGM1, PSMD11, SLC25A13, CLIP1, ALDOC, PSMD3, DTX3L, DPP3, BCAP31, AGL, NIT2, SOD3, RPS5, HLA-C, RAB5C, SSR4, APOA1, ETF1, PPL, RPL34, HSP90B1, ELAVL1, AKAP12, PSMD2, GCLM, SERPINC1, CIRBP, C3, OBSCN, RPS4X, RPL23A, ALDH3A1, RARS1, PTGFRN, VWF, DNAJA2, ARF4, DYNLL1, CALML3, SCEL, IMMT, CCT3, DSC3, RBM25, ECI2, XRCC5, AIFM1, SEC13, BANF1, GSR, UBA1, TNXB, PYM1, ALDH4A1, CP, TXNL1, CAPN1, DGLUCY, ITGB4, CRP, TF, RAB8A, NHERF1, GNA11, TMOD4, TWF1, FLOT1, PCCB, NOP56, ACAD9, CRIP2, GPHN, LCN2, HBG1, ARPC2, RPS19, TINAGL1, DDAH2, ACE, HNRNPM, ACO2, HNRNPDL, MTREX, ATAD3A, AIMP1, AIMP2, PSMC5, GCN1, SAMD9, P4HB, FLNA, MAP1B, CNP, PIGR, F13A1, UBQLN1, LDB3, CASQ2, FKBP15, TLN1, PREP, GLRX, CTSC, EIF4H, ALDH9A1, PCBP2, FHL1, EIF3L, C1QBP, RAB14, RBM8A, GLIPR2, ORM2, LETM1, TTC1, CAV1, ABLIM1, APOC3, FAM120A, SPTAN1, CD74, VAPA, NAPG, HYOU1, UNC45B, RPS3, TJP1, ATP2A2, USP14, LAMC1, APOA4, TAGLN, CHMP4B, EIF4G2, HNRNPA3, EPHX1, CALU, MYL5, MB, RAB1B, PAICS, TOP2B, DCXR, TFG, YBX3, TIMM44, MRPL12, LDHB, UGGT1, DDB1, TACC2, EGFR, DLG1, DES, PALLD, BTF3, ANKFY1, CCT7, ERAP1, NDUFA5, PYGB, RPL10A, DYNC1I2, NSF, C1R, COMT, FLOT2, IDH2, PGRMC1, HSPA8, EHD2, DIAPH1, PDLIM5, YWHAB, CKMT2, SNCG, UQCRC1, DNAJB11, PRPF6, ASPH, VAT1, HSD17B4, PEA15, CLCA4, PALM, LYN, MYL1, BCL2L13, BIN1, ARPC1B, SF3A3, HSPA9, C1QC, OPTN, CCT5, REEP5, EZR, CLINT1, MYOM1, ATP6V1A, HRG, S100A14, ARHGAP1, GLRX3, NDUFB4, HNRNPA2B1, ARCN1, GNAS, TOP1, NDUFB7, DEK, RAB25, POF1B, EIF5B, TTLL12, TNNI1, AGT, CD109, EIF3A, TTN, PPM1G, GRHPR, UBA5, CACYBP, CNBP, S100A4, SYNPO2L, TGM2, GART, C1S, EEF1B2, EEA1, PRDX5, CA2, NDUFS8, CKAP4, TPD52L2, ITIH3, LUC7L3, SLC4A1, SORBS1, PDIA6, LRPPRC, SERPINB13, CA1, LSP1, NID1, PTGIS, TUBA1C, GSTP1, SMYD1, DSC2, UBQLN2, GRIPAP1, PGRMC2, HSPB1, LRP1, IDH1, MYO6, CAST, EIF2S2, MTHFD1, STX7, S100A8, PGK1, RTRAF, DYSF, RPL35, PRKCSH, ACADM, PRDX3, DDAH1, ATP1B3, RPS12, GTF2I, LARS1, FABP5, PDXK, YWHAH, ENSA, HSP90AA1, EMD, EIF6, TRIM28, NDUFS3, SNX1, SAMM50, GIMAP1, ATP6V1H, ECI1, STXBP2, UQCRC2, DUSP3, OXCT1, DPYSL2, IMPDH2, SERPING1, PSMC1, FBLN5, SUCLG1, GOT2, NONO, ACSL3, HNRNPF, CBX3, PIN1, SOD2, STING1, SLC25A11, EIF5, CD163, PGAM1, ANXA6, ANXA5, FARSB, VPS4B, DBI, UBAP2L, TMPRSS11D, DNM2, PCBP1, PPA1, LIMA1, PFKL, PSMD4, COPA, DDX39B, RPS6, NT5E, CCT4, USP7, CDH1, RAB3D, HDAC2, ILF2, RAC2, PPP2CA, PTBP1, DST, HBB, KARS1, PPP2R1A, STAT3, NAP1L1, CAPNS1, SMC3, MRPL24, RPS18, ATP5F1C, TMT1A, SPRR1A, ENO3, C7, CYCS, VCP, GSTM1, ADIRF, PSMD5, TNS1, KIAA1217, RACK1, RPL31, TCP1, HSD17B12, TMEM43, AOC3, MYL9, TRIM29, DDX1, SEC31A, LUM, ANK1, SDHA, RCC1, COPG1, TLN2, WARS1, ACTN4, FAHD1, TMX3, PCNA, BASP1, RECQL, HEBP2, LAD1, CSRP3, TSG101, RPL14, FERMT2, DYNC1LI2, ESYT2, RPL18A, UFL1, ILF3, EVPL, RPL4, EPB41L3, ELOC, LAMB2, PHGDH, SRP72, GPD1, EIF3I, FKBP3, GOT1, CTNNA2, PKP1, HK1, LAMA3, SRRM2, SF3A1, STOML2, CAPZA2, RTN4, PSMD14, MCM3, TST, APOD, ABHD14B, GYG1, COPB2, KRT15, MFAP4, MYL11, SFPQ, ATP6V1G1, DCTN2, TAP1, POLR2A, SF3B3, ARHGDIA, CTTN, COPS4, MNDA, IARS2, AK1, NUTF2, EMILIN1, PHKB, EPS15L1, SCARB2, TAGLN2, HSPE1, ANXA11, MAGT1, SQOR, ADD1, SERPINB2, ATP1B1, TPR, CTSG, SOD1, MTCH2, ACTR3, HDLBP, LMNB1, MCAM, PRMT1, ERP29, SRI, C9, SPAG9, ARF5, FGB, CCAR2, IDH3G, RAD23B, F11R, EPHA2, PKP3, ETHE1, SERPIND1, OPA1, CLTB, PCMT1, RAN, BLVRB, CD44, HK2, HNRNPH2, COL1A2, RPS25, AKR1B1, OGN, PDHB, PDHA1, TOM1, FH, RNH1, MACF1, PLTP, H1-0, ABHD10, VDAC1, MDH2, LGALS7, TXNRD1, MYH14, C4BPA, SDHB, ATP5ME, GNB4, ACO1, USP5, PDLIM3, IDH3B, SEC61B, MYH13, NDUFA2, CMA1, PACSIN3, PDCD6, GAA, UBA2, SERPINA1, GCDH, NDUFS1, SBDS, ITGA6, HSPB6, KLC1, CPT2, NAPA, PFKP, HSPD1, AFG3L2, G3BP1, DSTN, TMED10, AP2M1, NSFL1C, MTX1, EIF2A, LEMD2, MT-CO2, SLC25A20, GLOD4, SMC1A, ALDH3A2, ECH1, PLIN4, LACTB, LONP1, MATR3, NDUFA10, LMO7, ILK, PRKAR2A, TNNI2, OSBP, PYGM, TUBB8, KPNA4, CDV3, FIS1, NDUFV2, PTGES3, APOO, EIF3M, ARPC5L, PNP, YWHAE, RPL5, ACIN1, ACSL1, TPD52, DUT, YWHAG, APOE, TRIM72, ABI3BP, EEF2, SLK, PEPD, DLD, NDUFS4, ACAP2, DLST, SEC22B, ANXA4, RAB6A, TUBB6, CACNB1, VCL, PRPF19, ARHGDIB, RPL27A, HBD, ITIH2, SLC25A3, CTSD, CLIC3, ASPN, MAP4, HIBCH, CRYAB, LGALS3, FBLN2, ANKRD2, CPA3, RBM39, COQ8A, RPA1, ACAA1, PDIA3, HIBADH, HSP90AB1, COL6A6, PAK2, HLA-B, BCAM, CSTA, EPB41L2, MAB21L4, VPS28, PLIN3, OLFML1, TJP2, ERO1A, CS, HPX, NUCLEOLIN, STAT1, RPL18, SARNP, ARL6IP5, ATP1A1, SAMHD1, SF3B2, ANXA3, ETFA, C5, TOMM22, STIM1, ALDH6A1, RPS13, PHB1, APOB, RNPEP, IL1RN, RPL36, SH3BGRL, PDCD6IP, SYNM, KLHL41, QDPR, CASP1, NAXE, CFB, TUBA4A, CSTF2, SH3BGRL2, HSPA5, ACAA2, BUB3, SRPX, FGA, RPL17, RAB1A, TFRC, TSN, GPS1, CYC1, CLTC, RBM3, MDH1, CCDC47, AK3, A2M, LAMC2, NEB, GLS, SLC1A5, TKT, CDH13, VPS35, HSDL2, HSPG2, APOOL, RPS16, HNRNPD, MARCKS, PPP1R13L, CAVIN1, DDX17, DBT, CCT2, OSBPL8, FKBP4, CAVIN2, COL1A1, SLC25A24, GPX1, RPL9, BICD2, IQGAP2, TPM1, ATP5F1B, RMDN1, ACTA1, KNG1, RPS8, NUP205, AMBP, ANP32B, APEH, NDUFS2, SLC25A12, EWSR1, EIF3J, CTSZ, ATP5MG, DBN1, PITPNA, PC, RPRD1B, HNRNPK, GOLGA4, RPL6, EIF3G, ALYREF, RPS14, KANK2, A1BG, PRDX1, MPO, RPL8, GANAB, KLHL40, PMPCB, FKBP1A, RSL1D1, GOLGB1, EPS15, LMNA, RPL22, INF2, GSS, PML, CTNNA1, MAOA, CES1, NAGK, BCLAF1, FABP4, PSMA3, SH3BGRL3, ATP5PD, LNPEP, CSK, MACROH2A1, PHB2, ATP5F1A, GCSH, EIF3B, PAFAH1B1, ESYT1, PA2G4, UBXN1, CLIC1, NEFL, YWHAQ, RAB10, LYZ, CYB5R1, LUC7L2, CANX, FAF2, NUMA1, EIF3E, HNRNPAB, ECHS1, SPTBN2, AK2, ALDH1B1, RPL12, CTSB, HSPB2, TBCA, KRT19, YARS1, SLC25A4, TIMM13, MYOZ3, VPS26A, TUBA1B, ATIC, PKM, CYB5R3, HDGF, CKMT1A, CRNN, S100A11, ATP5PF, RRBP1, RPS9, HDHD5, BAG3, PPP2R2A, AHNAK, CAMK2D, MAOB, AKAP8, GNB2, APPL1, FLNC, PLXNB2, PACSIN2, XRCC6, RPS28, TWF2, WDR1, ARPC4, CLPTM1, PDK2, ABLIM2, XPNPEP1, FAM162A, AP3B1, MRC1, SQSTM1, CPNE3, COL7A1, HPRT1, FAM114A1, SDCBP, MIF, MLEC, RPSA, SNRPE, RPN2, LDHA, COL3A1, HLA-A, PDLIM1, SERPINB4, AEBP1, PCYOX1, RPL23, COL14A1, COL12A1, NDUFB9, NNMT, FCGRT, AGR2, CORO7, RPLP1, FBLN1, COX5B, DDOST, CCT6A, MYL6, MYBPH, CLU, PTRH2, RPL24, GPC1, RUVBL1, NDUFA9, CA3, HACL2, PARK7, HNRNPL, PTMA, RPL7, TMED7, ATP5MK, CST3, CDC5L, ENO1, PSMB1, IVL, FLNB, JUP, DECR1, RPL28, PLEC, GFPT1, APOH, KIF5B, GNB1, SRP68, PSMB4, MCCC2, SYNE2, TMED9, GRPEL1, PGAM2, GPD2, SNU13, ALDH7A1, PPM1F, PRDX2, SCAMP2, COMMD4, ORM1, KTN1, PHKG1, DHRS1, CLIC4, TKFC, SGSH, AKR1C3, MYO1D, HSPB7, CD14, PYGL, FKBP8, MYO18A, MYOM3, EPB41L1, TRAP1, ARF6, EML4, HADHA, CLTA, SMARCC2, NOP58, TPT1, PSMA1, UGDH, S100A13, HBA1, NARS1, EFTUD2, HMGN1, DHRS7C, NDRG2, EHD4, DLAT, MYL2, TUBB4B, ITGA7, KHSRP, H4C1, CBR1, CTNNB1, DRG1, COQ5, DDX21, TPP1, SNX6, LGALS3BP, ANXA1, ACADS, MAPRE1, SRPRB, SUN2, SERPINB3, ACTR1A, PITRM1, RUVBL2, VIM, RHOC, HSPA2, ERP44, AHNAK2, MRPS18B, TGFBI, TGM3

Column: PRCA-16-0-s001.xlsx-Supplemental_Data_Table_S4-Unnamed_11
Genes (77): TIAL1, MTAP, SRRT, CTSS, PPP1R7, TSFM, CSTB, TBXAS1, PUF60, ARPC1A, MOV10, KRT6B, GLUL, CHMP5, CRYBG2, PSMD7, PPP4C, TPP2, ITGAV, NBEAL2, AP1S1, BKGD, ZFR, FEN1, VTA1, ADH7, PSME2, PLIN1, PSMB7, ABCF2, EPHX2, IRF6, UBE2K, HAT1, DCTPP1, STK38, PSMC4, PSMD6, PTGR1, RAB13, VPS37B, IPO7, RBBP7, SRSF5, SORD, DDI2, ZMPSTE24, ACP1, TMEM40, FAH, TPD52L1, RANGAP1, ACAT2, SBSN, CUL4B, SNX3, RPL27, STX4, RNPS1, PMPCA, PDLIM2, ECM1, NCKAP1, SHTN1, RPL32, VWA5A, PSMB5, COX7A2L, EHBP1L1, GLTP, MYBBP1A, MEMO1, YAP1, ACOX1, RPS24, PDS5A, UBA6

Column: PRCA-16-0-s001.xlsx-Supplemental_Data_Table_S5-Unnamed_11
Genes (56): PALM2AKAP2, ATP2A3, ACTN3, HSD17B11, YKT6, ABCA8, MYH4, XIRP1, SMARCD2, AGPS, BLVRA, GAP43, ADSS1, PTPA, CDIPT, LANCL1, MZB1, IVD, UPK3BL1, PTX3, SERPINE2, CDK5RAP3, PRKAG1, SLMAP, MMP10, TMX1, UQCR10, OCIAD1, COQ6, MYO1B, MFGE8, HEXB, RTN2, GYS1, LTBP2, MYL4, DNAJC5, ATG3, SELENOF, DDX46, SF3B6, MYOC, GFM1, TUBB4A, TIMM50, SYNE1, MYO5A, LBP, ADRM1, TNFAIP2, MYH3, PRG4, COQ3, MYADM, ISOC2, MYH6
